Paper: PMC7611842
Gene lists read by software from the paper's tables and supplementary files (Rummagene). Names were converted to human gene symbols, whatever the organism studied; row order is not kept.

Column: EMS131969-supplement-Source_Data_Figure_7.xlsx-Figure_7e-Unnamed_1
Genes (5): SFTPC ETV5 SCGB3A2 LAMP3 SCGB1A1

Column: EMS131969-supplement-Source_Data_Figure_7.xlsx-Figure_7h-Unnamed_1
Genes (6): ETV5 FOXJ1 LAMP3 SCGB3A2 SFTPC SCGB1A1
